Paper: PMC12165808
Gene lists read by software from the paper's tables and supplementary files (Rummagene). Names were converted to human gene symbols, whatever the organism studied; row order is not kept.

Column: jci-135-190577-s207.pdf-10-HIF1A
Genes (22): CCL2, CD86, COL12A1, COL14A1, COL1A1, COL1A2, COL24A1, COL3A1, COL5A1, COL5A2, COL5A3, COL6A1, COL6A2, COL6A3, FN1, LOX, MMP14, MMP16, MMP2, MMP9, TGFB1, TNF

Column: jci-135-190577-s209.xlsx-Supplemental_Figure_2-Supplemental_Figure_2_Subcutaneous_abdominal_adipose_tissue_transcriptomics
Genes (23): CCL2, CD86, COL12A1, COL14A1, COL1A1, COL1A2, COL24A1, COL3A1, COL5A1, COL5A2, COL5A3, COL6A1, COL6A2, COL6A3, FN1, HIF1A, LOX, MMP14, MMP16, MMP2, MMP9, TGFB1, TNF
